Paper: PMC4473102
Source: Rummagene, which extracts columns of genes from supplementary tables. Genes are given as human symbols even where the study used another organism, and not in the table's order.

Column: pone.0128262.pdf-4-Unnamed_1
Genes (11): IFIH1, IFIT1, IFIT2, IFIT3, IRF5, IRF7, ISG15, MAP3K7CL, MX1, RALGDS, YWHAH

Column: pone.0128262.pdf-6-Unnamed_1
Genes (34): ADGRG1, DOCK4, FAM20B, GPNMB, HES1, HSPA1A, IFI44, IFI44L, IFI6, IFIT1, IFIT3, IRF5, IRS2, ISG15, ITGA2B, ITGB3, LCN2, LMNA, MAP3K7CL, MEF2A, MX1, PBX1, PLCB1, RAB13, RGCC, RSAD2, SERPINF1, SH3BP4, SOCS6, SOX4, THBS1, TNFAIP6, TUBB2A, YWHAH

Column: pone.0128262.pdf-7-Unnamed_1
Genes (12): ATM, ATP1B1, CAVIN2, CRISPLD2, H2AC11, HAL, LDLRAD4, LYST, MLH3, SFXN3, SLC1A4, SLC39A8

Column: pone.0128262.s002.doc-0-Table_S2_Annotated_genes_differentially_expressed_in_PsA_PBC_versus_healthy_controls_grouped_according_to_their_function_2
Caption: A detailed representation of modulated genes within the above-mentioned clusters vcan be found in **S2 Table**  Annotated genes differentially expressed in PsA PBC versus healthy controls grouped according to their function.(DOC)  Click here for additional data file
Genes (181): ADAM10, ADGRG1, AIF1, AMFR, ANAPC2, APP, ARG1, ARHGEF9, ARIH1, ASB1, ATF5, ATM, ATP1B1, BAMBI, BTG3, CAVIN2, CCL18, CCL20, CCL5, CCR1, CCR6, CD160, CD1D, CD24, CD244, CD9, CDC40, CKLF, CKS1B, CLCN4, CLEC5A, COL13A1, COL4A3, CR2, CRISPLD2, CSPP1, CTSZ, CXCL1, CXCL2, CXCL3, CXCL8, CXCL9, CXCR4, DLG1, DNAJC6, DNASE1L3, DOCK4, DYNLT1, ELF1, EMP1, EPHB6, ERBB2, EZR, FAF2, FAM20B, FH, GLRX, GNG11, GOLGA2, GOLGA8A, GPNMB, GSTP1, HAL, HDGFL3, HES1, HGS, HOPX, HPSE, HSPA1A, IDO1, IFI16, IFI44, IFI44L, IFI6, IFIT1, IFIT3, IFNG, IL12RB1, IL1A, IL1R1, IL1R2, IL2RA, IL6ST, IL7, IL7R, ILF3, ING1, IRF5, IRS2, ISG15, ITGA2B, ITGA4, ITGAE, ITGB3, KCNA3, KCNN4, KLRB1, LAMC1, LCN2, LDLRAD4, LILRA4, LMNA, LMNB1, LST1, LY9, LYST, MAP2K7, MAP3K7CL, ME2, MEF2A, MLH3, MMP1, MMP9, MTARC1, MX1, NAPA, NDUFB7, NET1, NKTR, NMT2, NR4A3, OLR1, P2RY2, PBX1, PHLDA1, PKM, PLCB1, PNN, PPP1R10, PPP3R1, PTCH1, PTGS1, PTK2, PTPN11, PTPN13, RAB13, RFC5, RGCC, RSAD2, RYBP, S100B, S1PR5, SDC2, SDC4, SEC14L1, SERPINB2, SERPINF1, SFXN3, SH3BP4, SLAMF8, SLC1A4, SLC25A37, SLC39A8, SNRK, SOCS6, SOX4, SPARC, SPEN, SPINK2, SPP1, SRPRA, STK24, TACSTD2, TBL1X, TCF7L2, THBS1, TIMM8B, TIMP1, TNFAIP6, TNFRSF25, TUBB2A, TXK, UBE2J1, UBE2N, USP36, UTRN, VAMP5, VEGFC, VPREB3, VPS13D, YWHAH

Column: pone.0128262.s001.doc-0-Table_S1_Annotated_genes_differentially_expressed_in_PsA_synovial_membrane_versus_healthy_synovial_membrane_grouped_according_to_their_function_2
Caption: a gene; each column shows the expression of selected genes in each individual (see **S1 Table**)  Annotated genes differentially expressed in PsA synovial membrane versus healthy synovial membrane grouped according to their function.(DOC)  Click here for additional data file
Genes (176): A2M, ACOT7, ACP5, ADGRE1, ADGRG1, ALCAM, AMPD2, ANXA2, ARHGAP22, ATF5, ATM, ATP1B1, AXL, BCAR3, BHLHE41, BMAL2, CACNA2D3, CADM1, CAMTA1, CASP1, CAVIN2, CCL18, CCL20, CCND1, CCR5, CCR6, CD160, CD1D, CD1E, CD24, CD74, CD79B, CDCP1, CDKN1C, CDS1, CLEC5A, CR1, CR2, CRIP1, CRISPLD2, CTSZ, CXCL13, CXCR6, DDAH2, DOCK4, DSC1, ECT2, EDAR, EMP1, ENOX1, ENPP1, ETV5, EZR, FAM20B, FBN2, FBXL5, FCGR2B, FCRL2, FN1, FPR3, FRAT1, FSCN1, GAS6, GJA1, GNG11, GPC4, GPNMB, GSN, HAL, HES1, HMGA1, HSD11B1, HSPA1A, HSPB1, IDO1, IDS, IFI27, IFI44, IFI44L, IFI6, IFIH1, IFIT1, IFIT2, IFIT3, IL17A, IL18, IL1R1, IL1R2, IL22, IL23A, IL26, ING1, IRAG2, IRF5, IRF7, IRS2, ISG15, ITGA2B, ITGB3, KLF6, LAMP3, LCN2, LDHA, LGMN, LMNA, LYST, MAP3K6, MAP3K7CL, MAP4, MAPK11, MEF2A, MLH3, MMP3, MUC1, MX1, NDRG2, NET1, NIBAN1, NR4A3, NSD2, OLR1, P2RY2, PBX1, PCSK5, PHLDA1, PIP5K1B, PLAU, PLCB1, PLXNA1, PSMD14, PTCH1, PTPN13, RAB13, RALA, RALGDS, RBPJ, RGCC, RGS2, RIPOR2, RNF144A, ROR1, RPS6KA2, RSAD2, S100A10, S100B, SDC2, SDC4, SERPINF1, SFXN3, SH3BP4, SLAMF8, SLC1A4, SLC39A8, SLCO4A1, SNRK, SNX7, SOCS6, SOX4, SPARC, SPINK2, SPRED2, ST14, STAT3, STEAP3, SULT1B1, TACSTD2, TESC, THBS1, TNF, TNFAIP6, TUBB2A, TUBB3, TUBB6, TUFT1, VPREB3, YWHAH
